Source: Rummagene, which extracts columns of genes from supplementary tables. Genes are given as human symbols even where the study used another organism, and not in the table's order.

Genes (7): ELOVL7, ELOVL6, CYP51A1, ELOVL5, FASN, DHCR7, ELOVL1
Column: Table_2.DOCX-0-Gene
Caption: Click here for additional data file

Paper: PMC5810292
